Paper: PMC9486302 (part 2 of 2)
Source: Rummagene, which extracts columns of genes from supplementary tables. Genes are given as human symbols even where the study used another organism, and not in the table's order.

Column: Table1.xlsx-Table_S13-Unnamed_4
Caption: Click here for additional data file
Genes (293): ABCA1, ABCC3, ACP2, ACSL1, ACTR3, ADIPOR1, ADORA2B, ALAS2, ALPK1, ANGPT1, ANKRD22, ANXA4, AQP9, ARAP3, ARHGEF12, ARPC1B, ARRB1, ATG3, ATP6V0A1, ATP6V1A, ATP6V1B2, ATP6V1C1, ATP6V1D, AZI2, B4GALT5, BATF2, BAZ2B, BCAT1, BCL2L1, BID, BNIP3L, BPGM, BTK, C3AR1, CA1, CAMKK2, CAP1, CCDC149, CCDC88A, CCR1, CD180, CEBPE, CHAC2, CHMP5, CHST15, CISH, CLCN3, COL8A1, COPA, CORO1C, CPSF2, CTNNA1, DCAF12, DGAT2, DMXL2, DOCK5, DOK3, DPYD, DSE, DUSP3, DYNC1LI1, DYNLL1, DYSF, E2F2, ELK3, ELMO2, EPB41L3, EPS8, EPSTI1, FAM20A, FANCL, FAR1, FAR2, FBXO30, FCHO2, FLVCR2, FMNL2, FPR3, FUCA1, GALNT7, GCA, GCNT1, GLCE, GLUL, GMPR, GP9, GPD2, GPR137B, GRB10, GRN, HAVCR2, HCCS, HCK, HEATR5A, HEMGN, HNMT, HPSE, IFNGR1, IFNGR2, IL15, IL1RN, ILK, INPP1, IRF2, ITSN1, JAK2, KCNJ15, KEL, KIAA0232, KITLG, KLHDC8B, KMO, LACTB2, LHFPL2, LIMK2, LIN7A, LMNB1, LMO2, LPAR6, LPCAT2, LRRFIP2, LRRK2, LYL1, LYST, MAK, MAOB, MAP2K3, MAPK14, MGLL, MICAL2, MLEC, MMP1, MNDA, MOSPD1, MSRB2, MT2A, MTFR1, MYL4, MYOF, NADK, NAGK, NAT1, NBR1, NCOA4, NDUFAF3, NLK, NLRC4, NMT1, NPL, NPTN, NRP1, NSF, OAZ1, OSBPL11, P2RY13, PACSIN2, PAPSS2, PARP14, PCK2, PCTP, PDCD10, PDGFRL, PGM2, PHKB, PISD, PLA2G4A, PLAGL1, PLEK, PLEK2, PLEKHO2, PLOD2, PLSCR1, PLXDC2, PLXNB2, PLXNC1, PNP, PRKCD, PSEN1, PTGIR, PTTG1IP, PXK, RAB1B, RAB31, RAB32, RAP1GAP, RASGRP4, RBM47, REPS2, RIN2, RNF13, RNF14, RNF144B, RNF149, RP2, RPS6KC1, RTP4, RXRA, RYBP, S100A11, SAMD9L, SBF2, SEC23B, SELENBP1, SFT2D1, SH3BP5L, SIGLEC9, SIPA1L2, SIRAL1, SKAP2, SLC16A3, SLC22A15, SLC25A37, SLC35F5, SLC39A1, SLC40A1, SLC43A2, SLC6A12, SLC8A1, SLITRK4, SNX10, SNX11, SNX24, SORT1, SPA17, SPI1, SPTLC2, SRGAP2, ST14, ST3GAL2, ST3GAL6, ST8SIA4, STAM2, STARD8, STAT1, STK3, STK38L, STK40, STOM, STX3, STX6, STX7, SUCNR1, SYTL4, TANK, TBC1D1, TBC1D2, TBC1D9, TDRD7, TFEC, TGM2, TIMP1, TLR2, TLR4, TLR6, TLR8, TMCC2, TMEM127, TMEM165, TMEM200A, TMEM45A, TMEM69, TMOD1, TNFRSF1A, TNFRSF8, TNFSF10, TNFSF13B, TNS1, TNS3, TREML2, TRIM10, TRIM25, TSG101, TXNRD1, UBE2D1, UNC93B1, USP15, VDR, VPS35, VPS37C, VRK2, VTA1, VWA5A, WASF3, WDR1, XAF1, XK, XRCC4, YWHAG, YWHAH, ZBTB34, ZNF213, ZNF516, ZNF710

Column: Table1.xlsx-Table_S13-Unnamed_5
Caption: Click here for additional data file
Genes (254): ABCA1, ABCC3, ACP2, ACSL1, ACTR3, ADAP2, ADIPOR1, ALPK1, ANGPT1, ANK1, ANXA2, ANXA3, AQP9, ARAP3, ARHGEF12, ARL8B, ARPC1B, ARPC5, ASCL2, ATG3, ATP6V0A1, ATP6V1A, ATP6V1B2, ATP6V1C1, AZI2, BAZ2B, BCAT1, BCL2L1, BMP2K, BNIP3L, BPGM, BPNT2, BTK, C3AR1, CA1, CAP1, CCDC88A, CCR1, CD180, CEBPE, CEP15, CHST15, CLCN3, CMAS, COL8A1, COPB2, CORO1C, CPT1A, CRYM, CTNNA1, DCAF12, DCUN1D1, DDX60, DEPDC1B, DGAT2, DMXL2, DOCK5, DOK3, DPYD, DRAM1, DSE, DYSF, ELK3, ELMO2, EPB41L3, EPS8, FANCL, FAR1, FAR2, FBXO30, FCHO2, FLVCR2, FMNL2, FPR2, GCA, GCNT1, GLUL, GPD2, GPT2, GRB10, GRN, HCCS, HCK, HEMGN, HK1, HPS5, HPSE, IDH1, IFI16, IFIH1, IFNGR1, IFNGR2, IGF2BP2, IL15, IL1RN, ILK, INPP1, IRF2, JAK2, KCNJ15, KCNJ2, KDM1B, KIAA0232, KITLG, KYNU, LHFPL2, LIG4, LIMK2, LIN7A, LMO2, LOXL3, LPAR6, LPL, LRRFIP2, LY96, LYST, MAK, MAOB, MAP2K3, MAPK14, MGLL, MICAL2, MMP1, MNDA, MOSPD1, MSRB2, MTFR1, MTHFD2, NBR1, NCEH1, NCOA4, NHLRC3, NLK, NPL, NSF, OAZ1, P2RY13, PACSIN2, PAPSS2, PCK2, PCMT1, PCTP, PDCD10, PDGFRL, PF4V1, PFKFB4, PHKB, PINK1, PLA2G4A, PLAGL1, PLOD2, PLSCR1, PLXDC2, PLXNC1, PNP, PPME1, PRKCD, PTTG1IP, PXK, RAB10, RAB1B, RAB31, RAB32, RALBP1, RAP1GAP, RBM47, REPS2, RGL1, RNF13, RNF14, RNF144B, RNF149, RP2, RPS6KC1, RXRA, S100A11, SAMD9L, SAP30, SASH1, SBF2, SELENBP1, SFT2D1, SH3BP5L, SKAP2, SLC16A3, SLC22A15, SLC25A44, SLC40A1, SLC43A2, SLC8A1, SLITRK4, SMPDL3A, SNCA, SNX10, SNX11, SNX24, SORT1, SPA17, SPI1, SPTLC2, ST14, ST3GAL2, ST3GAL6, ST8SIA4, STARD8, STAT1, STK38L, STX3, STX6, STX7, SUCNR1, SYTL4, TANK, TBC1D1, TBC1D9, TDRD7, TFEC, TGM2, TIMP1, TLR2, TLR4, TLR6, TLR8, TMCC2, TMEM200A, TMEM45A, TMEM60, TNFRSF1A, TNFRSF8, TNFSF10, TNFSF13B, TNS1, TNS3, TOP1, TRAK2, TRIM25, UBE2D1, UBTD2, UNC93B1, USP15, VDR, VPS26A, VPS37A, VRK2, VWA5A, WASF1, WASF3, WBP2, WDR1, YWHAG, ZFYVE26, ZNF516, ZNF710, ZNRF2

Column: Table1.xlsx-Table_S13-Unnamed_6
Caption: Click here for additional data file
Genes (247): ABCC3, ACOX1, ACSL1, ACTR3, ADIPOR1, ADORA2B, ALDH4A1, ANK1, ANKRD22, ANXA4, ARAP3, ARHGEF12, ARPC1B, ARPC5, ARRB1, ATG3, ATG7, ATP6V0A1, ATP6V1A, ATP6V1B2, ATP6V1C1, ATP6V1D, ATP6V1E1, AZI2, B4GALT5, BAZ2B, BEST1, BICD2, BID, BLVRB, BMP2K, BNIP3L, BTK, C1GALT1C1, CAP1, CARD16, CARD6, CASP5, CCDC149, CCR1, CD180, CEBPE, CHST7, CORO1C, CTSA, CYFIP1, CYP1B1, DCUN1D1, DGAT2, DHRS7B, DMXL2, DNTTIP1, DOCK5, DOK3, DSE, DYNC1LI1, DYNLL1, ELK3, EPOR, EPS8, FAM20A, FAR1, FCHO2, FECH, FLVCR2, FPR2, FRAT2, FUCA1, GALNT7, GCA, GCNT1, GLA, GLB1, GPD2, GPR137B, GRB10, GRN, HAVCR2, HNMT, HPS5, HPSE, IFI16, IFIH1, IFIT3, IFITM3, IFNAR1, IFNGR1, IFNGR2, IL15, ITSN1, JAK2, KCNJ15, KCNJ2, KDM1B, KEL, KIAA0232, KITLG, KMO, KYNU, LIMK2, LIN7A, LMO2, LPAR6, LPCAT2, LY96, LYL1, LYST, MAK, MAPK1, MAPK14, MFSD1, MGAT2, MICAL2, MLEC, MNDA, MOSPD1, MPP1, MS4A4A, MX2, MYD88, MYL4, MYOF, NADK, NAGA, NAGK, NAT1, NBR1, NCEH1, NCOA4, NDUFAF1, NDUFAF3, NLRC4, NLRP12, NMT1, NPTN, OAS1, OAS2, OAS3, OAZ1, OSBPL11, OSCAR, P2RY13, PACSIN2, PARP14, PCK2, PCMT1, PF4V1, PFKFB4, PISD, PLA2G4A, PLAGL1, PLEK, PLEKHO2, PLSCR1, PML, PNP, PRKAR1A, PRKCD, PSEN1, PTGIR, PTTG1IP, PXK, RAB10, RAB1B, RAB31, RAB32, RALBP1, RAP1GAP, RASGRP4, RBM47, RGL1, RNASE2, RNF13, RNF14, RNF144B, RNF149, RP2, RPS6KC1, RXRA, RYBP, S100A11, SAMD9L, SBF2, SEC23B, SEC24D, SELENBP1, SFT2D1, SH3BP5L, SIGLEC9, SLC16A3, SLC1A5, SLC22A15, SLC39A1, SLC43A2, SLC6A12, SLC8A1, SLFN11, SNX10, SORT1, SPA17, SPI1, SRA1, ST14, ST3GAL2, ST8SIA4, STARD8, STK38L, STOM, STX12, STX7, SUCNR1, TALDO1, TANK, TBC1D1, TFEC, TGM2, TLR1, TLR4, TLR6, TMEM127, TMEM165, TMEM45A, TMT1A, TNFRSF1A, TNFRSF8, TNFSF13B, TOLLIP, TOR1B, TREML2, TRIM25, TSG101, TXNRD1, UNC93B1, USP15, VDR, VPS26A, VPS37C, VRK2, VTA1, WBP2, WIPI2, XAF1, YWHAG, ZFYVE26, ZNF213, ZNF710, ZNRF2

Column: Table1.xlsx-Table_S13-Unnamed_7
Caption: Click here for additional data file
Genes (63): ATP6V1E1, BEST1, BTK, CMAS, CMPK2, DDX60, DTX3L, DYNC1LI1, FGF2, FPR3, GALNT7, GLUL, GMPR, HBD, HEMGN, IFI35, IFIH1, IFIT1, IFIT2, IFIT3, IFITM3, IRF1, IRF2, MTHFD2, MX1, NBN, NCOA4, NLK, NMT1, OAS3, PARP14, PARP9, PLSCR1, PPME1, PXK, RAB10, RAB31, RAB32, RAP1GAP, REPS2, RGL1, RIGI, RNF149, RPS6KC1, RSAD2, RTP4, SAMD9L, SBF2, SEC23B, SLC25A37, SLC4A1, SNCA, SPTA1, STAT1, SUCNR1, TMCC2, TMEM60, TNFRSF1A, TRIM21, VPS37A, VRK2, XAF1, YWHAG

Column: Table1.xlsx-Table_S13-Unnamed_8
Caption: Click here for additional data file
Genes (37): ACTR3, ADIPOR1, ANKRD50, CCR1, CD180, CEBPE, DCUN1D1, DSE, DYSF, ELK3, FAM20A, FLVCR2, GATA1, IFNGR1, LMO2, MMP1, MT2A, NPTN, NRP1, PLAGL1, PLXNB2, PLXNC1, PRKCD, RAB32, RAP1GAP, RXRA, RYBP, SEC24D, SIPA1L2, SLC6A12, SPI1, STAT1, TFEC, TMEM127, TMEM45A, TNS1, VPS35

Column: Table1.xlsx-Table_S13-Unnamed_9
Caption: Click here for additional data file
Genes (72): ACTR3, ARHGEF12, ARPC1B, BATF2, BAZ2B, BMP2K, BNIP3L, CEBPE, CHST15, CLCN3, CORO1C, DSE, DYNC1LI1, ELK3, ELMO2, FAR1, GLCE, GPD2, JAK2, KCNJ15, KCTD11, LHFPL2, LIMK2, LMO2, LYST, MICAL2, MOSPD1, NBR1, NFYC, NLK, NOD2, PISD, PLA2G4A, PLAGL1, PLXNC1, PRKCD, RAB31, RAP1GAP, RBM47, RIN2, RNF13, RNF14, RNF144B, RNF149, SEC23B, SFT2D1, SLC1A5, SLC25A37, SLC43A2, SPI1, STAT1, STK3, STK40, STX7, TANK, TBC1D1, TBC1D9, TDRD7, TFEC, TLR2, TMCC2, TMEM127, TMEM45A, TNFRSF1A, TNS1, TREML2, VDR, VRK2, VWA5A, WDR1, ZBTB34, ZNRF2

Column: Table1.xlsx-Table_S13-Unnamed_10
Caption: Click here for additional data file
Genes (90): ACOX1, ACSL1, ANKRD22, ARHGEF12, ARL8B, ARPC5, ATG3, ATP6V1A, ATP6V1B2, ATP6V1C1, ATP6V1D, BAZ2B, BMP2K, BNIP3L, CAP1, CD180, CEBPE, CHST15, CPT1A, CTNS, CTSA, DMXL2, DRAM1, DUSP3, ELK3, EPS8, ERP44, FBXO30, FUCA1, GCNT1, GLA, GLCE, GLUL, GRN, HPS5, KCNJ15, KIAA0232, KMO, LACTB2, LHFPL2, LMO2, LY96, MOSPD1, MTFR1, NFYC, NPTN, OSBPL11, PACSIN2, PCMT1, PDK4, PLAGL1, PNP, PSG9, RAB31, RAP1GAP, REPS2, RGL1, RNF14, RNF144B, RPS6KC1, RXRA, SEC24D, SIGLEC9, SIRAL1, SKAP2, SLC25A44, SLC35A5, SLC6A12, SNX11, SORT1, SPI1, ST3GAL2, ST3GAL6, STAT1, STX6, STX7, TDRD7, TFEC, TLR1, TMCC2, TMEM60, TOLLIP, UNC93B1, VDR, VPS26A, VPS35, VPS37C, WASF3, XK, ZFYVE26

Column: Table1.xlsx-Table_S13-Unnamed_11
Caption: Click here for additional data file
Genes (110): ANK1, ANKRD50, ANXA2, ANXA4, ARAP3, ARHGEF12, ARRB1, ATP6V1A, BAZ2B, BCL2L1, BNIP3L, BPGM, C3AR1, CA1, CCDC149, CCDC88A, CD180, CHST15, CLCN3, COL8A1, DEPDC1B, DPY19L1, DPYD, DSE, ELMO2, EPB41L3, EPS8, EPSTI1, FAM20A, FANCL, FAR1, FAR2, FBXO30, FUCA1, FZD1, GCNT1, GPD2, GRB10, HCCS, IFI16, INPP1, ITSN1, JAK2, KCNJ15, KRT1, KYNU, LMNB1, LMO2, LOXL3, LPAR6, LRRK2, LY96, MAOB, MMP1, MNDA, MOSPD1, MTFR1, NFYC, NHLRC3, NLK, NPTN, NRP1, NSF, PACSIN2, PAPSS2, PCTP, PGM2, PINK1, PLA2G4A, PLOD2, PLXDC2, PRKCD, RAB32, RAP1GAP, RBM47, RIN2, RNF14, SASH1, SIRAL1, SKAP2, SLC25A37, SLC8A1, SLITRK4, SNX11, SNX24, SPA17, SPTA1, SRGAP2, ST14, STARD8, STK3, STX3, SUCNR1, TANK, TBC1D1, TBC1D9, TDRD7, TFEC, TMEM200A, TMEM45A, TNFSF10, TNS1, TOP1, USP15, VDR, VWA5A, WASF3, WDR1, ZBTB34, ZNF516

Column: Table1.xlsx-Table_S13-Unnamed_15
Caption: Click here for additional data file
Genes (136): ACBD6, ANAPC1, ARPC5L, ATR, BAG3, BCKDHB, BCLAF1, BRF2, BRIX1, BRWD1, BTG1, CBLL1, CDKN1B, CDKN2AIP, CHD2, CHD3, CIRBP, CREBZF, DCP1A, DDX50, DGKA, DHRS3, DMTF1, DNAJC9, DPH5, EEF1G, EEIG1, EIF1AD, EIF2A, EIF3D, EIF4B, ELP2, ENO3, EPHA4, ETS1, FAF1, FAM76B, FNBP4, FOXJ3, FXR1, GATA3, GCHFR, GLCCI1, GMEB2, HNRNPA1, HNRNPM, HP1BP3, HSP90AB1, ILF3, LDHB, LETMD1, MATR3, MTRFR, MYLIP, MYO19, NET1, NFATC3, NOL11, NOP58, NOSIP, NUFIP2, OGT, PAIP1, PEBP1, PHC3, PIGL, PIK3R1, PLEKHM3, PPP1R16B, PPP3CC, PRP4K, RABGGTB, RAPGEF6, RBM39, RICTOR, RPL10A, RPL12, RPL13, RPL14, RPL15, RPL17, RPL19, RPL22, RPL23A, RPL24, RPL27A, RPL3, RPL31, RPL32, RPL35, RPL35A, RPL36, RPL38, RPL4, RPL5, RPL7, RPL8, RPS13, RPS14, RPS15A, RPS2, RPS20, RPS25, RPS27A, RPS29, RPS3, RPS4X, RPS5, RPS6, RPS7, SLC38A1, SLC5A6, SNRPA1, TAF1, TAF1D, TATDN1, TGIF1, THRA, TOB1, TOE1, TRA2A, TTC32, UBE2D2, UBIAD1, UBTF, VAMP2, WDR74, YDJC, YES1, ZBTB25, ZBTB4, ZCWPW1, ZFP36L2, ZFP62, ZNF335, ZRANB2

Column: Table1.xlsx-Table_S13-Unnamed_16
Caption: Click here for additional data file
Genes (367): AAK1, ABCA5, ABL1, ABLIM1, ABTB3, ACVR1C, ADARB1, AGAP1, AKT3, ALMS1, ANAPC1, ANAPC16, ANKRD11, ANKRD44, ANKS6, ANO9, AP3M2, APBB1, ARHGAP12, ARHGAP15, ARHGEF18, ARL4C, ARPC5L, ARRDC2, ATG16L1, ATN1, ATR, AUTS2, AXIN2, BAG3, BBX, BCL11B, BCL2, BCL7C, BCLAF1, BIN1, BRF2, BRIX1, BTG1, C2orf69, CACHD1, CALHM1, CAMK2N1, CAMK4, CAMTA1, CARD11, CARNS1, CBFA2T2, CBLB, CBX7, CCDC136, CCDC57, CD247, CD69, CD8A, CD8B, CDC25B, CDC42SE2, CDKN1B, CDKN2AIP, CDR2, CENATAC, CHD2, CHD3, CHD7, CIRBP, CLMB, CNNM3, COQ10A, CREBZF, CRY2, CYFIP2, DCAF4, DCP1A, DGKA, DHRS3, DMTF1, DMWD, DNAJB1, DNMT3A, DOCK9, DPH5, DRC2, DUS1L, DUSP12, DUSP16, DYRK2, EBPL, EEIG1, EIF3D, EIF4B, ENO3, EPHA4, EPHB6, ERN1, ERRFI1, ESYT2, ETS1, EVL, EXPH5, FAF1, FAM168B, FAM169A, FBLN2, FBXO32, FBXW4, FCGBP, FEZ1, FGF9, FHIT, FLT3LG, FOXC2, FOXJ3, FOXK1, FOXP1, FXR1, GAMT, GARRE1, GATA3, GCHFR, GDF11, GKAP1, GLCCI1, GMEB2, GZMK, HECA, HERC2, HNRNPM, HOPX, HP1BP3, HSP90AB1, IFT54, IKZF5, IL18RAP, IL7R, ILF3, INPP4A, INPP4B, ITCH, ITGA6, ITK, ITPKB, ITPR3, KDM3A, KIF21B, KLF12, KLHDC2, KLHL3, KLHL36, L3MBTL3, LCK, LDHB, LEF1, LETMD1, LIG1, LRFN3, LRIG1, LRRC8C, LTBP3, MAF, MAGED1, MAP4K1, MAP9, MAPK13, MATR3, MC1R, METRN, MGAT4A, MGP, MLLT6, MMP28, MPRIP, MREG, MTA3, MTRFR, MUC20, MYLIP, MYO19, MZF1, NCR3, NEIL2, NEO1, NFATC3, NIPSNAP1, NMB, NMT2, NOG, NOL11, NOP58, NR1D2, NR3C2, NRCAM, NUFIP2, NXT1, OGT, OTUD7A, OXCT1, OXNAD1, P4HTM, PAIP1, PARP16, PARP2, PDCD4, PEBP1, PGRMC2, PHC3, PIGA, PIGL, PIK3IP1, PIK3R1, PITPNC1, PJA1, PKD1, PLCD1, PLCH2, PLEKHA1, PLEKHB1, PLEKHM3, PMM1, POGZ, PPP1R16B, PPP1R2, PPP3CC, PPP6R2, PRKCH, PRKCQ, PRKCZ, PRP4K, PRPS1, PRR7, PTPN4, QTRT1, RALGAPA1, RASA2, RASGRP1, RBM39, RCAN3, RCL1, REM2, RICTOR, RIMKLB, RLF, RNF125, RNF126, RNF157, ROBO3, RORA, RPL17, RPL22, RPL23A, RPL32, RPL35, RPL36, RPL38, RPL5, RPS13, RPS14, RPS15A, RPS27A, RPS3, RPS4X, RPS5, RPS7, RRAS2, RUNX2, RUNX3, SATB1, SCAI, SCMH1, SERGEF, SETMAR, SF1, SFI1, SFMBT1, SFXN1, SGSM3, SH2D3A, SKAP1, SLAIN1, SLC25A42, SLC2A4RG, SLC38A1, SLC41A1, SLC7A6, SMYD3, SNTA1, SORBS3, SOX8, SPINK2, SPOCK2, SRRM1, SRSF10, SRSF11, SSBP3, SUPT3H, SUPV3L1, SYNE2, SYTL2, SYTL3, TBC1D10A, TBC1D4, TCEA3, TCERG1, TCF7, TGFBR3, TGIF1, THRA, THSD1, TLE2, TNRC6B, TNRC6C, TOB1, TOX, TRA2A, TRAF5, TRAPPC10, TRERF1, TRIM59, TSPYL4, TTC39C, TXK, UBE2D2, UBIAD1, UBTF, UNC119B, USP13, UTP23, VAMP2, VILL, VIPR1, WDR54, WDR59, WDR74, WDR89, WNT10B, WWP1, XKR6, YES1, YTHDC1, ZAP70, ZBED4, ZBTB16, ZBTB20, ZBTB25, ZBTB4, ZBTB44, ZC3HAV1, ZCCHC7, ZFP36L2, ZFP62, ZHX2, ZNF136, ZNF219, ZNF280D, ZNF292, ZNF329, ZNF331, ZNF335, ZNF395, ZNF507, ZNF512B, ZNF575, ZNF76, ZNF821, ZNF862, ZRANB2, ZSCAN18

Column: Table1.xlsx-Table_S13-Unnamed_17
Caption: Click here for additional data file
Genes (29): ABTB3, AUTS2, BCL11B, CARD11, CHD3, CHD7, CIRBP, DUSP16, ENO3, ERRFI1, EXPH5, GPRASP1, HOPX, KLF12, KLF17, LEF1, LRIG1, RIMKLB, RORA, SATB1, SRSF10, THRA, TLE2, TNRC6B, TRERF1, WNT10B, XKR6, YES1, ZBTB20

Column: Table1.xlsx-Table_S13-Unnamed_18
Caption: Click here for additional data file
Genes (211): AAK1, ABCA5, ABL1, ACVR1C, AGAP1, AKT3, ALMS1, ANAPC16, ANKRD11, ANKRD44, ARHGAP15, ARRDC2, AUTS2, AXIN2, BBX, BCKDHB, BCL11B, BCL2, BCL9L, BCLAF1, BIN1, BTG1, CACHD1, CAMK2N1, CAMK4, CAMTA1, CARD11, CBFA2T2, CBLB, CBLL1, CBX7, CCDC136, CCDC57, CD8A, CDC42SE2, CDKN1B, CDKN2AIP, CDR2, CHD2, CHD3, CHD7, CIRBP, CLMB, CREBZF, CRY2, CYFIP2, DCAF4, DCP1A, DHRS3, DIS3L2, DMTF1, DNMT3A, DOCK9, DTD1, DTX3, DUSP16, DUSP2, DYRK2, EBPL, EIF3D, EIF4B, ENO3, EPHA4, EPHB6, ERN1, ERRFI1, ETS1, EXPH5, FAM169A, FBLN2, FBXO32, FBXW4, FEZ1, FGF9, FHIT, FOXC2, FOXJ3, FOXP1, FXR1, GATA3, GCHFR, GPRASP1, HINT1, HNRNPM, HOPX, HP1BP3, HSP90AB1, IKZF5, INPP4B, ITCH, ITGA6, ITPKB, KDM3A, KLF12, L3MBTL3, LDHB, LEF1, LIG1, LRFN3, LTBP3, MAF, MAN1C1, MAP9, MATR3, METRN, MLLT6, MPRIP, MTRFR, NAA16, NEO1, NOG, NR1D2, NR3C2, NRCAM, NUFIP2, NXT1, OBSCN, OGT, OTUD7A, OXCT1, PDCD4, PDE3B, PFN2, PGRMC2, PHC3, PIK3R1, PITPNC1, PJA1, PLCH2, PLEKHA1, PLEKHB1, PLEKHM3, POGZ, PPP1R16B, PPP1R2, PRKCH, PRKRA, PRR7, PTPN4, RALGAPA1, RASA2, RCAN3, RHOH, RICTOR, RIMKLB, RNF157, ROBO3, RORA, RPL17, RPL38, RPS27A, RRAS2, RUNX2, RUNX3, SATB1, SCARF2, SCMH1, SFI1, SFMBT1, SFXN1, SKAP1, SLAIN1, SLC25A36, SLC38A1, SLC41A1, SLC7A6, SMYD3, SRRM1, SSBP3, SUPT3H, SYTL2, TBC1D10A, TBC1D4, TCF7, TGFBR3, TGIF1, THRA, TLE2, TNRC6B, TNRC6C, TOB1, TRA2A, TRERF1, TRIM59, TTC3, UBTF, USP13, VAMP2, VIPR1, VPS13A, WDR54, WDR59, WNT10B, XKR6, YES1, YTHDC1, ZBED4, ZBTB16, ZBTB20, ZBTB4, ZBTB44, ZCCHC14, ZCCHC7, ZFP36L2, ZHX2, ZNF219, ZNF292, ZNF395, ZNF76, ZNF821, ZNF862

Column: Table1.xlsx-Table_S13-Unnamed_19
Caption: Click here for additional data file
Genes (36): BCAS2, COX7C, EEF1G, EIF3D, ENO3, HERC2, HSP90AB1, PEBP1, RPL12, RPL13, RPL15, RPL22, RPL27A, RPL3, RPL31, RPL32, RPL35, RPL35A, RPL36, RPL38, RPL4, RPL8, RPS14, RPS15A, RPS2, RPS20, RPS25, RPS27A, RPS3, RPS4X, RPS5, RPS6, RPS7, SNRPD2, SYNE2, TP53

Column: Table1.xlsx-Table_S13-Unnamed_20
Caption: Click here for additional data file
Genes (121): ACBD6, ADARB1, ANKRD11, ANKS6, ANO9, ARPC5L, BCKDHB, BCLAF1, BRIX1, BRWD1, BTG1, C8orf33, CCNB1IP1, CCNT1, CHD2, CIRBP, CRY2, DCP1A, DDX50, DMTF1, DNAJB9, DNAJC2, DNAJC9, EBP, EEF1G, EIF1AD, EIF2A, EIF3D, EIF4B, FAF1, FAM168B, FAM169A, FAM76B, FOXJ3, FXR1, GMEB2, HNRNPA1, HNRNPM, HSP90AB1, ILF3, ING5, LDHB, LRRC14, LSM14A, MAPKAPK5, MATR3, MYLIP, NAA16, NET1, NOP58, NR1D2, NUFIP2, OGT, PAIP1, PARP16, PARP2, PFN2, PIGL, PLCG1, PLEKHB1, PRR7, PTPN4, RABGGTB, RAPGEF6, RBM39, RICTOR, RPL10A, RPL12, RPL13, RPL14, RPL15, RPL17, RPL22, RPL23A, RPL24, RPL27A, RPL3, RPL31, RPL32, RPL35, RPL35A, RPL36, RPL38, RPL4, RPL5, RPL7, RPL8, RPS14, RPS15A, RPS2, RPS20, RPS25, RPS29, RPS3, RPS4X, RPS5, RPS6, RPS7, SAFB2, SF1, SLC2A4RG, SLC38A1, SRSF10, TAF1D, TAF7, TGIF1, TOB1, TRA2A, TRAPPC10, TRIAP1, TRIM59, TRMT61A, UBIAD1, VAMP2, WDR74, YDJC, ZBTB4, ZCWPW1, ZFP36L2, ZNF101, ZNF335

Column: Table1.xlsx-Table_S13-Unnamed_21
Caption: Click here for additional data file
Genes (88): AKAP8, ANAPC16, APEX1, ARHGEF1, ARPC5L, ATN1, BCLAF1, BTG1, CCNB1IP1, CCNL2, CCR7, CHD2, CIRBP, CLDND1, DNAJC9, DUSP2, EEF1G, EIF2A, ENO3, FAM76B, FNBP4, GMEB2, HNRNPA1, HSP90AB1, IL23A, ILF3, IMPDH2, IZUMO4, LCK, LRRC14, MAP4K1, MATR3, MLLT6, MTRFR, MYO19, NKTR, NOL11, NUFIP2, NXT1, PARP16, PARP2, PIK3R1, PML, PRKRA, PRR7, RABGGTB, RAPGEF6, RBM39, RPL10A, RPL12, RPL13, RPL15, RPL17, RPL19, RPL23A, RPL24, RPL27A, RPL3, RPL35, RPL36, RPL4, RPL5, RPL8, RPS14, RPS2, RPS20, RPS25, RPS3, RPS5, RPS6, SAFB2, SFI1, SLC38A1, SRSF10, TAF1D, TMC6, TMC8, TMEM116, TOB1, TTC32, UBTF, VAMP2, WDR74, ZBTB25, ZBTB4, ZCWPW1, ZFP36L2, ZNF335

Column: Table1.xlsx-Table_S13-Unnamed_22
Caption: Click here for additional data file
Genes (43): ABCA7, AKAP8, ARHGEF1, ARPC5L, ATN1, BTG1, CCNL2, CCR7, CIRBP, CLDND1, CTRL, DUSP2, ENO3, HNRNPA1, HSP90AB1, IL11RA, IMPDH2, ISYNA1, LCK, LRRC14, MC1R, MLLT6, PARP16, PRR7, RPL10A, RPL12, RPL23A, RPL3, RPL35, RPL36, RPS2, RUNX3, STAT5A, TMC6, TMC8, TMEM116, UBTF, VAMP2, WDR74, ZBTB4, ZCWPW1, ZFP36L2, ZNF512B

Column: Table1.xlsx-Table_S13-Unnamed_23
Caption: Click here for additional data file
Genes (70): ABCA5, ABLIM1, AKT3, ANKS6, ARL4C, AUTS2, BBX, BCL11B, BCL2, BTG1, CAMK2N1, CD28, CD8A, CDC42SE2, CDR2, CHD7, CREBZF, DUSP16, ENO3, EPHA4, ETS1, FBLN2, FBXW4, FHIT, FOXP1, HOPX, ILF3, INPP4B, ITPKB, KLF12, L3MBTL3, MAF, MAFB, MATK, MATR3, MYLIP, NRCAM, PGRMC2, PIK3R1, PJA1, PLEKHA1, POGZ, PRKCZ, PTPN4, RORA, RUNX2, SATB1, SETMAR, SFXN1, SORBS3, SOX8, TGFBR3, TGIF1, THRA, TNRC6B, TRA2A, TRERF1, TTC39C, UBTF, USP13, XKR6, ZBTB16, ZBTB20, ZBTB44, ZC3HAV1, ZFP36L2, ZNF219, ZNF329, ZNF395, ZRANB2

Column: Table1.xlsx-Table_S13-Unnamed_24
Caption: Click here for additional data file
Genes (42): AKT3, BCLAF1, CCNT1, CDC25B, CREBZF, ERN1, IKZF5, LSM14A, MATR3, MGAT4A, NEO1, NOG, NOL11, NOP58, NUFIP2, OFD1, PAIP1, PPP1R2, PRKCH, PRPS1, PTPN4, RAPGEF6, RBM39, RPL10A, RPL12, RPL17, RPL23A, RPL27A, RPS15A, RPS4X, RPS6, RPS7, SRSF10, TAF1D, TGFBR3, TSPYL4, TTC32, UBE2D2, WDR73, ZBTB33, ZCCHC14, ZNF76

Column: Table1.xlsx-Table_S13-Unnamed_25
Caption: Click here for additional data file
Genes (55): ABL1, AKT3, ANKRD44, BCL11B, BTG1, CAMK2N1, CBX7, CDKN1B, CHD3, CHD7, CNNM3, CREBZF, CYFIP2, DHRS3, DNMT3A, EIF4B, FBXO32, FOXK1, FOXP1, GKAP1, HECA, ILF3, INPP4A, KLF12, L3MBTL3, MLLT6, MPRIP, NEO1, NFATC3, PIK3IP1, PITPNC1, PLEKHM3, RCL1, RICTOR, RORA, RUNX2, SATB1, SGSM3, SKAP1, SLC25A45, SLC5A6, SORBS3, SPOCK2, SYNE2, SYTL2, TCERG1, TGFBR3, THRA, TRERF1, TRIM59, TSPYL4, WDR89, XKR6, ZBTB20, ZNF395

Column: Table1.xlsx-Table_S13-Unnamed_26
Caption: Click here for additional data file
Genes (117): AAK1, ABCA5, ABL1, ABLIM1, ABTB3, ACVR1C, ANAPC1, ANKRD11, ANKRD49, APBA2, ARHGAP12, ARHGAP15, ARHGEF18, BBX, BCL11B, BCL2, BTG1, CAMK2N1, CAMK4, CAMTA1, CARD11, CBLB, CDC42SE2, CHD3, COQ10A, CREBZF, CYFIP2, DMTF1, DNMT3A, DOCK9, DUSP16, DUSP2, ECHDC2, EIF3D, ERRFI1, ESYT2, ETS1, FAM168B, FBLN2, FBXW4, FEZ1, FOXJ3, FOXP1, GCHFR, GDF11, GLCCI1, GPRASP1, HNRNPM, HOPX, ILF3, ITM2A, ITPKB, KLF12, L3MBTL3, LAS1L, LEF1, LRIG1, MAF, MGP, MTRFR, MYLIP, MZF1, NCR3, NRCAM, NUFIP2, OBSCN, OGT, P4HTM, PARP16, PEBP1, PIK3R1, PJA1, PLEKHA1, PLEKHM3, POGZ, PPP3CC, PRAF2, PRKCZ, PTPN4, RCAN3, RNF125, RORA, RPL17, RUNX2, RUNX3, SATB1, SERGEF, SFMBT1, SGSM3, SKAP1, SLAIN1, SMYD3, SPOCK2, SRRM1, STAT5A, SYTL2, SYTL3, TCF7, TGFBR3, TGIF1, THRA, TNRC6B, TNRC6C, TRAPPC10, TRERF1, TRIM59, TRMT61A, TXK, UBTF, VILL, WDR59, YES1, ZBTB20, ZCCHC14, ZFP36L2, ZHX2, ZNF395

Column: Table1.xlsx-Table_S14-Unnamed_1
Caption: Click here for additional data file
Genes (197): ABL1, ACTR1A, ACTR3, AKT3, ANAPC1, ANXA2, ARRB1, ATG7, ATR, BCL2L1, BIN1, BRIX1, BTK, BUD23, C3AR1, CAP1, CBLB, CCR1, CCR7, CD247, CD28, CD3D, CD3E, CD3G, CD5, CD69, CDC34, CDKN1B, CISH, CMPK2, CXCL10, DCP1A, DDX24, DDX60, DTX3L, DYNLL1, EEF1B2, EEF1G, EIF3D, EIF3F, EIF4B, EPB42, ETS1, EXOSC6, EXOSC7, FBL, FBXO30, FBXO32, FBXW4, FECH, FGF2, FPR2, GART, GATA3, HCK, HERC2, HINT1, HNRNPA1, HNRNPM, HSP90AB1, IDH1, IFI16, IFI27, IFI35, IFIH1, IFIT1, IFIT2, IFIT3, IFNAR1, IL15, IL2RB, IL7R, ILF3, IMPDH2, IRF2, IRF9, ITCH, ITK, ITPKB, ITSN1, JAK2, KLHL3, LAS1L, LCK, LEF1, LRRK2, MAPK1, MAPK14, MIB2, MNDA, MRPL9, MTRFR, MX1, MX2, MYD88, MYLIP, NGDN, NOD2, NOP53, NOP58, OAS1, OAS2, OAS3, OASL, PARP9, PIK3R1, PJA1, PLCG1, PLEK, PML, PRKCD, PRKCQ, PRKCZ, PSEN1, RCL1, RIGI, RNF126, RNF14, RNF144B, RPL10A, RPL12, RPL13, RPL14, RPL15, RPL17, RPL19, RPL22, RPL23A, RPL24, RPL27A, RPL3, RPL31, RPL32, RPL35, RPL35A, RPL36, RPL38, RPL4, RPL5, RPL7, RPL8, RPS13, RPS14, RPS15A, RPS2, RPS20, RPS25, RPS27A, RPS29, RPS3, RPS4X, RPS5, RPS6, RPS7, RSAD2, RSL24D1, RTP4, RUNX2, SAMD9L, SETD2, SLC4A1, SNCA, SNRPA1, SNRPD2, STAM2, STAT1, STAT4, TCF7, TLR1, TLR2, TLR4, TLR6, TLR8, TNFRSF1A, TNFSF10, TNFSF13B, TNS1, TOLLIP, TRIM21, TRIM25, TXNRD1, UBE2D1, UBE2D2, UBE2G2, UTP23, UTP4, VAMP2, WASF1, WDR74, WSB1, WWP1, XAF1, YWHAG, ZAP70, ZBTB16, ZC3HAV1, ZNRF2
